Gene lists read by software from the paper's tables and supplementary files (Rummagene). Names were converted to human gene symbols, whatever the organism studied; row order is not kept.

Genes (16): PTPRC, CD38, CD36, CD33, IL7R, CXCR5, CD8A, CD27, CR2, PDCD1, SECISBP2L, CD14, IL3RA, CD19, CCR7, CD4
Column: 41408_2021_594_MOESM1_ESM.docx-0-Antigen
Caption: containing tubes and processed within 24 h following the EuroFlow lyse-wash-and-stain protocol (adjusted to **1**)  Supplemental Material

Paper: PMC8669666
